Paper: PMC6646318
Gene lists read by software from the paper's tables and supplementary files (Rummagene). Names were converted to human gene symbols, whatever the organism studied; row order is not kept.

Column: 41598_2019_47087_MOESM2_ESM.xlsx-Hoja2-Genes
Caption: order to relate such deficits (Supplementary Table 3S) with potential frailty-related genes (Supplementary Dataset **1**)  Supplementary Dataset
Genes (38): ACE, ACTN3, ACVR1B, AMPD1, BTRC, C12orf75, CASP8, CFAP61, CNTF, COL28A1, CREBBP, DAAM2, FN1, GSTZ1, H3C6, HCN1, IGF2, IGFN1, IL18, KAT2B, LRP1, METTL21C, MSTN, MTR, MYH8, MYLK4, NNMT, NR4A3, SACK1B, SELP, SERPINA5, STAT1, TCN2, TIAM1, TNF, TPPP3, UNC13C, ZNF382
